Source: Rummagene, which extracts columns of genes from supplementary tables. Genes are given as human symbols even where the study used another organism, and not in the table's order.

Genes (446): IFNAR2 PSMD6 CALCRL SLURP1 NFKB1 IL17RC CREB1 IL32 PDGFD IL2RA LYN SYTL1 TCF7L2 ERAP1 IL16 CD79A EED NR4A3 LTBP2 RBP7 PENK AP3B1 CD48 MAPK1 S100A9 CCR1 CTSS PTK2 GHRL PDIA3 BMP1 TNFRSF1B FLT1 NR2C2 TAP1 PLCG1 NPY IKBKE CD86 CHUK CBL HDAC1 HRAS CMTM4 TPM2 CRABP2 HSPA2 S100A6 GMFB PTGDS SOCS3 CDK4 ANXA6 HSPA4 LEAP2 FAM3B S100P COLEC12 FOS PAK1 CCL3 CACYBP SRC IL6R GKN1 NPPC IL6 IRF3 CCL4L2 CSF2RB TIE1 SKIC2 PLXNC1 AHNAK TLR3 ZC3HAV1L GRN HSPA8 TNFSF15 FGF2 EDN1 RAET1G NR2F1 VAV2 SHC1 BIRC5 FAM3D FABP2 SSTR1 IL20RB RELA ANGPTL1 STAT1 DDX17 AEN MDK PRDX2 NRP2 CYBB LCP2 PGF BTC DLL4 GHR PSMD1 IL13RA1 TAPBP NR2F6 SECTM1 CXCL1 NFKBIB CCL21 NFATC3 TNFRSF10D SLIT2 MLN FABP5 PGRMC2 GREM1 ISG20L2 CTSB PML IKBKB NFYA IL15RA C3 SEMA6D MAP2K1 GDF15 FCGRT HSP90AA1 OSGIN1 MAPK8 CTSE NR0B2 DCK ITGAV LTBR NR1H2 CBLB CSF2RA INSR JAG1 MX2 PSMD5 CMTM7 DEFB131A NR3C2 PAK2 NFYC TRIM27 CTF1 ANGPT1 LIFR WNT5A ULBP2 PSMC2 GSK3B NR1D1 RIGI LGR4 CCL28 EIF2AK2 DAXX PSMC5 FABP6 MSR1 PSMD4 APLN KDR CXCL12 PLXNB3 PDIA2 ISG15 LMBR1 PDF PGC CNTFR INHBA PPP3R1 PNOC GRP IL27RA IGF2R PSMD14 BRD8 TINAGL1 PTK2B HLA-DOB JUN CXCL14 ADAR SH3BP2 ZC3HAV1 PLXNB1 CAT TXLNA SEMA6B PLXNA3 MAP3K8 CXCL17 ESM1 NFATC2 CMTM8 JAK1 TAFA4 CMTM3 IL11 CCL18 PSMC6 TNFRSF17 BST2 AKT3 HSP90AB1 FCER1G CSRP1 NCK1 GNAI1 SPINK5 TNFSF12 NMB ISG20 IFNAR1 GRB2 FGF10 CKLF HBEGF TMSB10 LTBP4 TANK TNFRSF25 CD1C UNC93B1 PTPN11 PLSCR1 VEGFA ULBP3 CALR NR5A2 CCL2 NLRX1 SLC22A17 APLNR NRTN TRAF3 CCR10 EPGN RAC3 RXRA FGFR4 TRPC4AP NFYB PSMC3 NR3C1 NFKBIA FCGR3A MICB IL1RN TNFRSF10B SEMA4G MLNR TNFRSF12A RABEP1 PSMD2 CCN1 IL17RA PPP4C CXCL16 RORC OLR1 JUND PLXND1 S100A14 PLXNA1 ACTG1 ILK PSMD13 CXCL10 PLAU TYMP CCL25 RBP2 PSMD11 ENG S100A3 IREB2 PSMD10 PDGFRB RAET1E MAP2K2 HNF4A CHP2 OSM NPR1 NR4A1 OGN NFAT5 NRP1 TGFB3 GMFG STC2 RAET1L S100A8 PROCR CMA1 PDGFA EDN3 FABP4 UBR1 IL20RA ELAVL1 PSMD3 CMTM6 IRF7 PTGER4 SLC11A1 NR4A2 CXCL3 SEMA4A ELN NDRG1 SDC4 THRB F2R CLDN4 ARRB1 S100B IL17RB C8G BMPR2 LTF ESRRG RNASE7 TNFRSF13B ICAM2 GUCA2A SBDS PLAUR TNFRSF10A BLNK TGFBR3 AGTR1 NFKBIE CDH1 PPIA CXCL11 GREM2 RAC1 BMP6 ADRB2 PRKCG RFX5 STAT3 STC1 IFNGR1 PIK3CB GAST TLR2 SP1 LIF ABCC4 CCN2 PTAFR EDN2 CLEC11A PRKCB PSME3 GPI KCNH2 TBK1 AMH PSMB8 GIP VCAM1 CANX DEFA5 TAP2 TFRC ICAM1 PTGER3 HSPA5 ECD MMP12 PSMC4 RELB CCL20 HDGF HMGB1 MAPK3 DES LGR5 PPP3CA AQP9 ANGPTL7 JAG2 GCG PLXNB2 PDGFB S100A10 SOS1 NRAS TNFAIP3 TAC1 CARD11 ECPAS CXCL9 IFIH1 UBXN1 NR2C1 CIITA CHGA TYK2 ACVR1B OASL S100G TAFA5 DUOX1 PGLYRP3 MIF IFITM1 CCL11 TNFRSF1A MAVS BMP3 CTSG PSMD7 CCL15 BID VIP TNFRSF21 MMP9 C3AR1 TRIM5 TNFSF13B PTN STING1 DEFA6 TNFSF9 FAS CRLF3 ADRM1 BMP8A OGFR TGFBR1 LIMS1 OSMR
Column: mmc1.docx-0-Gene
Caption: Multimedia component 1

Genes (28): TGFB3 NR3C1 TAFA4 CTF1 RFX5 MSR1 BMP1 GCG GRP CCL15 F2R AQP9 GNAI1 C3AR1 TGFBR1 INHBA ITGAV TAFA5 AEN BMPR2 PLXNC1 NRP1 TLR2 NMB NRP2 UNC93B1 CXCL3 SLC22A17
Column: mmc1.docx-1-Gene
Caption: Multimedia component 1

Genes (8): ITGAV MSR1 CCL15 GNAI1 NMB TGFBR1 AEN NR3C1
Column: mmc1.docx-2-Gene
Caption: Multimedia component 1

Paper: PMC10782158
